Paper: PMC10233705
Gene lists read by software from the paper's tables and supplementary files (Rummagene). Names were converted to human gene symbols, whatever the organism studied; row order is not kept.

Column: drm-0239-0409-s01.docx-0-Gene
Caption: 20 genes of interest, including BRAF, were added to the panel (online suppl. Table **S1**)  Supplementary data  Click here for additional data file
Genes (15): MDM2 CREM BRAF ST13 MITF MCM7 TANK AMBRA1 BAK1 TERT PRAME MST1R CYP4A11 MMP14 GADD45A
